Paper: PMC10234404
Gene lists read by software from the paper's tables and supplementary files (Rummagene). Names were converted to human gene symbols, whatever the organism studied; row order is not kept.

Column: jkad069_supplementary_data.pdf-1-Clade
Caption: See **Supplementary Table 1**  Click here for additional data file
Genes (5): CHIA CHID1 CTBS LYST CHIT1
